Paper: PMC11094977
Gene lists read by software from the paper's tables and supplementary files (Rummagene). Names were converted to human gene symbols, whatever the organism studied; row order is not kept.

Column: 13058_2024_Article_1835.nxml-Table_2-Gene_Symbol
Genes (14): ARID1A, CLASP1, DCK, EPRS1, FOXO3, MYO9B, NHSL3, PARN, PLEKHA2, PSMD11, RAB12, RBM14, SGTA, ZC3HAV1

Column: 13058_2024_1835_MOESM9_ESM.xlsx-S2A-Unnamed_0
Genes (16): AK2, ANKRD17, CBFB, CDH1, KMT2C, PIK3CA, PLXNB3, PTEN, SUSD2, SVIL, TP53, ZNF343, ZNF430, ZNF680, ZNF696, ZNF850

Column: 13058_2024_1835_MOESM9_ESM.xlsx-S2C-Unnamed_0
Genes (33): ANP32E, APH1A, BOLA1, CDC42SE1, ENSA, GOLPH3L, H2AC19, H2AC21, H2BC18, H2BC21, H3C13, H3C14, H3C15, LYSMD1, MCL1, MRPS21, PIP5K1A, PRUNE1, PSMA7, PSMB4, PSMD4, RFX5, RPRD2, RUMY2, RUMY4, SCNM1, SETDB1, SF3B4, SS18L1, TARS2, VPS45, VPS72, ZNF687

Column: 13058_2024_1835_MOESM12_ESM.xlsx-S5A-Unnamed_0
Genes (55): ABAT, ACADSB, ADH1B, AGR2, AGR3, AKR7A3, ASPN, AZGP1, BCAM, CA12, CA2, CCDC80, CMA1, CMBL, COL14A1, COL1A1, CPA3, CRAT, CYBRD1, ELAPOR1, EPHX2, FBP1, GBP5, HK3, HPX, HSPA2, INPP4B, KIF13B, KPNA2, KRT1, LDHB, MAOB, MFAP4, MUC1, NAT1, OGN, OMD, PFKP, PHGDH, PIP, PLIN1, PLIN2, PLIN4, PNP, PODN, PRELP, PSAT1, REEP6, S100A8, SEC14L2, SERPINA3, SH3BGRL, TNN, TPSAB1, UCHL1

Column: 13058_2024_1835_MOESM12_ESM.xlsx-S5B-Unnamed_0
Genes (43): AURKA, AURKB, BIRC5, BTG2, BUB1, CCNA2, CCNB2, CCND1, CCNE1, CDC25A, CDK1, CENPE, CENPF, CHEK1, CKS1B, CXCL10, CXCL8, DLGAP5, FOXM1, HMMR, IGFBP4, KIF4A, KPNA2, LIN9, MAD2L1, MELK, MYBL2, NCAPG, NEK2, PBK, PBRM1, PCLAF, PLK1, PRC1, PTTG1, RABL6, RBL2, RRM2, TERT, TPX2, TRAF2, TRPS1, UBE2C

Column: 13058_2024_1835_MOESM12_ESM.xlsx-S5C-Unnamed_0
Genes (11): FOXC1, GBP1, HLA-C, IFI30, IFIT1, KRT1, KRT10, KRT75, MUC1, MX1, STAT1
